Source: Rummagene, which extracts columns of genes from supplementary tables. Genes are given as human symbols even where the study used another organism, and not in the table's order.

Genes (24): ARAP1, CDKAL1, DGKB, FTO, GCKR, GLIS3, IGF2BP2, IRS1, JAZF1, KCNJ11, KCNQ1, MAEA, PEPD, PPARG, PROX1, PSMD6, PTPRD, SLC30A8, SPRY2, SRR, TCF7L2, TP53INP1, UBE2E2, ZFAND3
Column: 394_2020_2449_MOESM1_ESM.docx-0-Gene
Caption: Supplementary file1 (DOCX 123 KB)

Genes (17): ARAP1, CDKAL1, DGKB, FTO, GCKR, IGF2BP2, IRS1, KCNJ11, KCNQ1, MAEA, PPARG, PROX1, SLC30A8, SPRY2, TCF7L2, TP53INP1, UBE2E2
Column: 394_2020_Article_2449.nxml--Genes
Caption: Table **3**  Individual SNPs passed the screening of the 2-df joint test and the outcomes of the corresponding conventional 1-df testCDC123/CAMK1DC2CD4B/NPM1P47CDKAL1PPARGPROX1FTOSLC30A8UBE2E2MAEAGCKRKCNQ1CDKN2A/BCENTD2BCL11DGKBKCNJ11TCF2/HNF1BIGF2BP2TP53INP1IRS1SPRY2HHEX/IDETCF7L2

Paper: PMC8275558
